Paper: PMC5706890
Gene lists read by software from the paper's tables and supplementary files (Rummagene). Names were converted to human gene symbols, whatever the organism studied; row order is not kept.

Column: oncotarget-08-94493-s005.xls-Sheet1-Supplementary_Table_4_The_Cox_regression_coefficients_of_the_prognostic_module_moleculars
Caption: regression analysis. Then a risk score predictive model was developed as described in Methods (**Supplementary Table 4**)
Genes (15): AQP1 AQP4 EPM2AIP1 FMO1 GNAS HSPB6 MOCS1 NPR1 OCRL RBM5 RITA1 RNF130 RNF216 TSPYL2 ZNF607

Column: oncotarget-08-94493-s002.xls-Sheet1-Supplementary_Table_1_The_catalog_of_LMceCTs
Caption: 80 miRNAs, 128 lncRNAs and 473 mRNAs and 1256 edges (Figure 1A and 1B) (**Supplementary Table 1**)
Genes (466): ABCD4 ABL2 ACACB ACSS1 ADARB1 ADGRV1 ADNP AGBL2 AHI1 AIM2 AKAP11 ALKBH5 AMIGO1 ANGEL1 ANKRD17 AP1G1 APBB1 APC APH1B APOF APRT AQP1 AQP4 ARGLU1 ARID1B ARL5B ARRDC1 ASB8 ATP6AP2 ATP6V1A ATXN2L BBS10 BCL2 BCLAF1 BDP1 BIRC6 BLTP3A BMPR2 BNC2 BPTF BRD8 BRSK1 BTAF1 BTBD2 BTBD3 C10orf88 C21orf58 C6orf118 CA10 CALM1 CAND1 CARD8 CARF CARHSP1 CASD1 CAVIN2 CBX1 CBX7 CCAR1 CCDC92 CCNL1 CDC14A CDHR3 CDIP1 CDK10 CDK5RAP3 CDK9 CEP112 CEP170 CEP41 CITED2 CKAP5 CKS1B CLEC1A CLIC1 CNN2 CNN3 CNOT6L COL4A1 COMT COQ6 COX5A CREBRF CRTC1 CSRP1 CTC1 CUL5 D2HGDH DCAF16 DDX21 DDX24 DDX39A DENND4B DGKE DIXDC1 DLC1 DMTF1 DNAJC16 DNAJC27 DOCK9 DPH1 DPYSL3 DPYSL5 DYRK1B DZANK1 EAF2 ECHDC2 ECI1 EFEMP2 EFNB3 EFR3A EID1 EIF4B EIF4G2 EMC10 ENTPD1 EPB41L2 EPHA5 EPM2AIP1 EPS8L2 ETS1 EVI2B EXOG EXOSC8 FAM117A FAM168A FAM53B FASTKD4 FBXL16 FBXL3 FBXL5 FEM1A FEM1B FILIP1 FLNA FLNC FMO1 FNDC3B FNIP1 FNIP2 FOXN4 FOXO1 FRS2 FSCN1 FYB2 G2E3 G3BP1 G3BP2 GAPVD1 GCSAML GDF9 GDI1 GFOD2 GIGYF2 GMFB GNAS GNG12 GOLGA4 GOLGA8A GRIK5 GRIPAP1 GUCY1B1 HECTD4 HELZ HK2 HMGXB4 HSPB6 HUWE1 INTS15 KAT2B KATNAL1 KBTBD6 KCND3 KCNJ6 KDM3B KDR KHDRBS2 KIF2A KIF5B KLHL20 KMT2C KNCN KSR2 LAMB1 LAMC1 LAMTOR1 LNPEP LPL LRCH4 LRRC10B LRRC40 LRRN2 LTAP1 LUC7L3 LUZP1 LYST MACF1 MAD1L1 MAP1A MAP3K1 MAP3K7 MAP4 MAP4K2 MAPK8IP2 MAST1 MAST3 MATR3 MBNL1 MDM4 MDN1 MECP2 MED16 MED24 MIER1 MITF MLLT6 MOCS1 MOSPD3 MPP2 MRC2 MRE11 MRPL27 MSANTD4 MSI1 MSL3 MST1 MYG1 MYH10 MYO5A MYOCD MYSM1 N4BP2L2 NAP1L2 NAXE NCAPD2 NCAPD3 NCOA4 NEURL1 NIN NLK NOP56 NOTCH2 NPR1 NRIP2 NRP1 NSD1 NTRK3 NUDT9 NUP42 OCRL OPA1 OSBPL7 PABIR2 PALD1 PALMD PASK PCDHGA6 PCMTD2 PCNP PCNT PCNX1 PDLIM5 PDXP PDZD11 PELP1 PFKP PGAP1 PIPOX PKD1 PKIG PLCB3 PLD6 PLEKHG2 PLEKHM3 PLEKHN1 PLSCR4 PNN POGZ POLR2A POMT2 PPAN PPIA PPP1R1A PPP4R2 PPWD1 PRDM16 PREX1 PRKAR2B PRKD2 PRRC2B PTGES2 PTPN13 PTPN9 PTPRD PUM1 PUM2 QDPR RAB23 RAB28 RAB2B RAB30 RAB39B RAB3GAP2 RALGAPB RANBP2 RAP2A RASSF2 RAVER1 RBFOX2 RBM10 RBM12 RBM12B RBM26 RBM27 RBM33 RBM5 RBMS1 RBMS3 RBMX RECK REM2 RFX1 RIF1 RIMS2 RITA1 RLIM RMND5A RNF111 RNF130 RNF146 RNF216 RNF217 RNF6 RPL27A RPL7L1 RPLP0 RPS3 RPS4Y1 RRM2B SALL2 SAMD15 SCAMP4 SDR39U1 SEC24B SENP1 SEPTIN1 SEPTIN11 SEPTIN6 SEPTIN7 SETD7 SGSM1 SH2D1A SHB SIRT1 SKIC3 SLC25A14 SLC25A28 SLC25A4 SLC4A7 SLC9A6 SLIT1 SMAD5 SMARCA2 SMARCC2 SMG1 SMO SMURF2 SNRPB2 SNTB2 SNX6 SOBP SOCS4 SOCS5 SON SPARCL1 SPECC1L SPEN SPRTN SPTB SPTY2D1 SRRM2 SRSF2 STAG2 STAM2 STMN3 STOX2 STRC SUGP2 SUPT16H SYNGAP1 TASOR TAT TCF7L1 TCTN1 TDP1 TENT4B TERF2IP TFAM TGOLN2 THAP7 THOC2 TIA1 TIMP3 TMED8 TMEM145 TMEM245 TMEM43 TMX4 TNKS2 TNPO1 TNPO2 TOLLIP TOM1L2 TPM2 TRMT1 TSEN34 TSPAN19 TSPYL1 TSPYL2 TSPYL4 TXNRD1 UBL3 UBN2 UNC119B UPF3A USP47 USP9X UTRN VAMP2 VEGFA VPS13B VPS13C WASF3 WIPF1 WNK1 WT1 XRN1 XRN2 ZAP70 ZBTB21 ZBTB33 ZBTB4 ZC3H14 ZCCHC2 ZCCHC3 ZDHHC15 ZDHHC17 ZDHHC5 ZEB1 ZEB2 ZFP90 ZFPM2 ZFR ZFYVE27 ZIK1 ZNF148 ZNF483 ZNF516 ZNF554 ZNF607 ZNF644 ZNF664 ZNF770 ZNF80 ZNF814 ZSWIM8

Column: oncotarget-08-94493-s003.xls-Sheet1-Supplementary_Table_2_Hallmark_gene-related_ceRNA_network
Caption: 7321 hallmark-related genes. Therefore, we constructed a hallmark gene-related ceRNA network (HceNet) (Figure 2A, **Supplementary Table 2**)
Genes (378): ABCD4 ABL2 ADARB1 ADGRV1 ADNP AIM2 AKAP11 ALKBH5 AMIGO1 ANKRD17 AP1G1 APC APOF AQP1 AQP4 ARID1B ARL5B ASB8 ATP6V1A ATXN2L BBS10 BCL2 BCLAF1 BDP1 BIRC6 BLTP3A BNC2 BPTF BRD8 BTAF1 C10orf143 C10orf88 C6orf118 CALM1 CAND1 CARD8 CARF CASP8AP2 CAVIN2 CBX1 CBX7 CCAR1 CCNL1 CDHR3 CDIP1 CDK10 CDK9 CEP112 CEP170 CEP41 CITED2 CKAP5 CKS1B CLEC1A CLIC1 CNN2 CNN3 CNOT6L COL4A1 COMT COQ6 CREBRF CSRP1 CTC1 D2HGDH DCAF16 DDX21 DDX24 DGKE DIXDC1 DLC1 DNAJC16 DNAJC27 DOCK9 DPH1 DPYSL3 DPYSL5 DYRK1B DZANK1 ECHDC2 EFEMP2 EFNB3 EFR3A EID1 EIF4B EIF4G2 ENTPD1 EPB41L2 EPHA5 EPM2AIP1 EPS8L2 ETS1 EVI2B EXOG FAM117A FAM168A FAM53B FBXL16 FBXL3 FBXL5 FEM1B FILIP1 FLNA FLNC FMO1 FNDC3B FNIP1 FNIP2 FOXO1 FRS2 FSCN1 G2E3 G3BP1 G3BP2 GAPVD1 GCSAML GDI1 GFOD2 GIGYF2 GMFB GNAS GNG12 GOLGA4 GRIK5 GRIPAP1 GUCY1B1 HECTD4 HELZ HMGXB4 HSPB6 HUWE1 INTS15 KAT2B KATNAL1 KBTBD6 KCND3 KDM3B KDR KIF2A KIF5B KLHL20 KMT2C KNCN LAMB1 LAMC1 LNPEP LPL LRCH4 LRRC10B LRRC40 LUZP1 LYST MACF1 MAP1A MAP3K1 MAP3K7 MAP4 MAP4K2 MAPK8IP2 MAST3 MATR3 MBNL1 MDN1 MED16 MED24 MIER1 MITF MOCS1 MPP2 MRC2 MRE11 MSANTD4 MSI1 MSL3 MST1 MYG1 MYH10 MYO5A MYOCD MYSM1 N4BP2L2 NAP1L2 NCAPD2 NCAPD3 NCOA4 NEURL1 NIN NLK NOTCH2 NPR1 NRIP2 NRP1 NSD1 NUDT9 NUP42 OCRL OPA1 OSBPL7 PALD1 PALMD PCDHGA6 PCMTD2 PCNP PCNT PDLIM5 PDXP PELP1 PFKP PGAP1 PIPOX PKD1 PKIG PLCB3 PLD6 PLEKHG2 PLEKHM3 PLEKHN1 PLSCR4 PNN POLR2A PPIA PPP1R1A PPP4R2 PREX1 PRKAR2B PRKD2 PRRC2B PTGES2 PTPN13 PTPN9 PTPRD PUM1 PUM2 QDPR RAB23 RAB28 RAB2B RAB30 RAB39B RAB3GAP2 RALGAPB RANBP2 RAP2A RASSF2 RAVER1 RBFOX2 RBM12 RBM12B RBM26 RBM27 RBM33 RBM5 RBMS1 RBMS3 RBMX RECK REM2 RFX1 RIF1 RIMS2 RITA1 RLIM RNF111 RNF130 RNF146 RNF216 RNF217 RNF6 RPL7L1 RRM2B SALL2 SAMD15 SCAMP4 SDR39U1 SEC24B SENP1 SEPTIN1 SEPTIN11 SEPTIN6 SEPTIN7 SETD7 SH2D1A SIRT1 SKIC3 SLC25A14 SLC25A4 SLC4A7 SLC9A6 SLIT1 SMAD5 SMARCA2 SMARCC2 SMG1 SMO SMURF2 SNTB2 SNX6 SOBP SOCS4 SOCS5 SON SPARCL1 SPECC1L SPEN SPPL2B SPRTN SPTB SPTY2D1 SRRM2 STAG2 STAM2 STMN3 STOX2 SUPT16H SYNGAP1 TASOR TAT TCF7L1 TCTN1 TENT4B TERF2IP TFAM TGOLN2 THAP7 THOC2 TIA1 TIMP3 TMEM245 TMEM43 TMX4 TNKS2 TNPO1 TNPO2 TOLLIP TPM2 TSEN34 TSPAN19 TSPYL1 TSPYL2 TSPYL4 TUNAR TXNRD1 UBL3 UNC119B UPF3A USP47 USP9X UTRN VAMP2 VPS13B VPS13C WASF3 WIPF1 WNK1 WT1 XRN1 XRN2 ZAP70 ZBTB21 ZBTB33 ZBTB4 ZEB1 ZEB2 ZFP90 ZFPM2 ZFR ZFTA ZFYVE27 ZIK1 ZNF148 ZNF516 ZNF607 ZNF644 ZNF664 ZNF770 ZNF80 ZNF814 ZSWIM8

Column: oncotarget-08-94493-s004.xls-Sheet1-Supplementary_Table_3_The_six_significant_function_modules
Caption: module analysis in the ceRNA network. We found six significant ceRNA modules (Figure 3, **Supplementary Table 3**)
Genes (81): ABL2 ADNP AIM2 AKAP11 ANKRD17 APC AQP1 AQP4 ARL5B ATP6V1A ATXN2L BBS10 BCLAF1 BDP1 BIRC6 BNC2 BTAF1 C6orf118 CALM1 CAND1 CARD8 CARF CASP8AP2 CBX1 CCAR1 CDK10 CEP170 CKAP5 CKS1B CLEC1A CLIC1 CNN3 CNOT6L COMT COQ6 CSRP1 D2HGDH DCAF16 DDX21 DDX24 DLC1 DOCK9 DPYSL3 DPYSL5 EFR3A EIF4B EIF4G2 EPB41L2 EPHA5 EPM2AIP1 FAM168A FBXL3 FBXL5 FEM1B FILIP1 FLNA FLNC FMO1 FNDC3B FNIP1 FNIP2 FOXO1 FRS2 GCSAML GDI1 GIGYF2 GMFB GNAS GNG12 GOLGA4 GRIK5 GUCY1B1 HELZ HMGXB4 MYG1 PRRC2B RITA1 SAMD15 SPECC1L SPPL2B SPRTN

Column: oncotarget-08-94493-s004.xls-Sheet1-Unnamed_1
Caption: module analysis in the ceRNA network. We found six significant ceRNA modules (Figure 3, **Supplementary Table 3**)
Genes (96): BLTP3A CAVIN2 HSPB6 HUWE1 KBTBD6 KIF2A KNCN LAMB1 LAMC1 LNPEP LRRC40 LUZP1 MACF1 MAP3K7 MAP4 MAP4K2 MED16 MED24 MOCS1 MRC2 MRE11 MSANTD4 MSI1 MSL3 MST1 MYH10 MYO5A MYOCD NIN NOTCH2 NPR1 NRP1 OCRL OPA1 OSBPL7 PALD1 PCNP PDLIM5 PIPOX PLCB3 PLEKHG2 PLEKHN1 PLSCR4 POLR2A PPIA PREX1 PRKD2 PUM2 QDPR RAB23 RAB28 RAB39B RBM12 RBM26 RBM5 RBMS1 RBMS3 RECK REM2 RFX1 RIMS2 RLIM RNF130 RNF216 RNF217 SDR39U1 SENP1 SEPTIN1 SEPTIN6 SETD7 SMURF2 SNTB2 SOCS5 SON STAG2 STMN3 TAT TERF2IP TFAM THOC2 TIMP3 TMEM43 TMX4 TNPO1 TPM2 TSEN34 TSPAN19 TSPYL2 UNC119B UTRN WIPF1 WT1 XRN1 ZFR ZNF607 ZNF644
